Gene lists read by software from the paper's tables and supplementary files (Rummagene). Names were converted to human gene symbols, whatever the organism studied; row order is not kept.

Genes (8): ACTB CCND1 CDK4 CDK6 GAPDH KLF10 PTEN VIM
Column: 13046_2021_2097_MOESM7_ESM.docx-0-Table_S4_Antibodies_used_for_western_blotting
Caption: antibodies: anti-KLF10, anti-CCND1, anti-CDK4, anti-CDK6, anti-E-cadherin, anti-N-cadherin, anti-vimentin, anti-PTEN, anti-p-AKT, anti-GAPDH, and anti-ACTB (Table **S4**)  Additional file 7: Table S4. Antibodies used for western blotting

Paper: PMC8507233
